Paper: PMC12429122
Gene lists read by software from the paper's tables and supplementary files (Rummagene). Names were converted to human gene symbols, whatever the organism studied; row order is not kept.

Column: ijms-26-08738.nxml-Table_1-Gene
Genes (6): PCM1, NRG1, APP, NUP210, NRXN1, EXOC4
